Paper: PMC2669725
Gene lists read by software from the paper's tables and supplementary files (Rummagene). Names were converted to human gene symbols, whatever the organism studied; row order is not kept.

Column: JCarcinog_2008_7_1_6_43426_sm2.xls-Sheet1-GENE
Caption: meta-analysis was the T-cell receptor (TCR) alpha locus (TRA@), in over 60% of studies [**Additional File 1**]  Additional File 1
Genes (304): ENPP2 TCF7 DYRK2 AKR1C2 PKIA RIMS3 NFE2 ANXA6 CCR9 MFHAS1 MLLT3 FLT3LG UBASH3A FCMR CD2 CD28 GZMM TNFRSF25 TRAT1 CD8A RBBP6 ITGA1 ITPRID2 TLR5 ENPP4 TBC1D9 RTN1 CD6 NUP210 SFPQ CRKL BCAS2 EPB41 CPVL ANGPT1 S100A11 CD7 OSBPL3 CAMK4 CLDN5 PRKCA MAFB DMD IFITM1 PELO INPP5F GFRA1 CD5 CFLAR TFDP2 TOX TES GBP1 CLIP3 RASGRP1 LCK PLEKHA1 SPINK2 NRXN2 CCL4 LEF1 QPRT AOAH HSDL2 MBP IL10RA SLC4A8 DPYD NET1 ZAP70 ANK3 S100A10 OAT CAPN2 STAT5B AQP3 CD19 CD247 TRIB2 ARHGEF3 FKBP1B PALLD MAP2K4 RUFY3 EPB41L3 SVIL DZIP3 SKAP1 ARL4C CHN2 LMO2 SIT1 PLCB4 DHRS7 TRD RGS10 DHTKD1 EPHX2 AACS TARP MAF MYBL1 ST7 HLA-DPA1 BCL11B LRRC1 RORA PVRIG NDFIP1 GNAQ IFITM2 PRKCQ IL2RB RAB32 ITPR2 MVB12B TCF7L2 KLRB1 VNN2 TGFBR3 BTG1 STAM PARD3 PTGER4 XBP1 AKT3 IL15 PRSS23 CASP8 PIP4K2A SH2D1A CD3E RAB40B CD244 EEIG1 ITGAL GZMB CD79A TNFAIP2 AIF1 SEC31B GPR171 NOTCH3 ANXA1 MTERF1 FYN GRAP2 FAS CTSW ICOS MED6 PTPRF IGF1R HLA-DQB1 DNAJB9 ADGRG1 MDFIC CRTAM ENOSF1 TNFRSF4 POU2AF1 LPCAT1 ETS1 PTPN3 SH3BP5 GNPDA1 KIF20B RTL6 RANBP9 TSPAN7 ENO2 LPP PTCRA CR1 SEZ6L CD8B WT1 FGL2 KIF21B EPHB6 EVL PIK3IP1 NCR3 CXADR KIR2DL3 HAUS3 FCGR3B ABLIM1 NMT2 CYFIP2 MS4A1 AUTS2 VPS13A ATP8A2 HLA-DRA PRF1 BIN2 TRA CCL5 FADS1 SELENOW MYCN DOCK9 LAT ATP2B1 MTHFD2L ZFPL1 MAN1A2 NUCB2 KLF12 CHD2 CD3D MYOM2 CCR6 CCR7 GZMA RCBTB2 CD3G EPC1 PPP2R5C ST18 CD300A NEBL ITGB3BP TIAM1 FXYD2 PLAAT4 LRP12 RBFOX2 ITM2A RUNX3 IDO1 TNIK CD99 MNDA SCD BIRC3 KIR3DL1 PALM2AKAP2 GATA3 LRP1 IL32 SPI1 GZMK ITK TRO ABCC10 MAL SH2D2A PILRB TXK PRTFDC1 CXCR3 SMYD2 SPON2 NAP1L3 IGFBP5 PRKACB RHOBTB3 KIR3DL2 LIG4 CHI3L2 WARS1 IL7R DIP2C BEX3 HPGD ID4 ALDH1A2 CDC25B IL27RA CELF2 PTPRC MAST4 VCAN CBX1 SPOCK2 CD1B CR2 RNF144A CD160 NELL2 SLA RIOK3 PTPRD GNLY TSHR B2M PDE4DIP ITPR3 TMEM158 GNS SQLE AKR1C3 APBA2 FNBP1 KLRK1 IQGAP2 MGLL MCUB PDLIM5 SLAMF1 ELOVL4 ACP5

Column: JCarcinog_2008_7_1_6_43426_sm5.xls-Sheet1-GENE
Caption: as KCNJ1 (ROMK), which is seen with GATA3 in over half of these studies [**Additional File 4**]  Additional File 4
Genes (273): CYP4F2 DCXR ALDH3A2 NAT8 RDH11 SSX2IP EPHX2 CYP4F3 HRG DHFR HAGH ADH6 FMO1 FTCD ETNK2 CACNG4 GRIA1 GAL3ST1 CALB1 HAO2 AFM L1CAM MTTP DHRS4 QPRT ANK2 CLCNKB SQLE ENPP1 PRLR AURKB ACO1 FMO5 TFPI2 ACAA1 CLDN8 GATA3 ACSM3 CDC6 EPB41L4B RAD23B IL17RB PCSK1N DLGAP5 ACOX2 MMP17 ARG2 SERPINA5 PIPOX APOM GCHFR GRB14 NEDD4L APOH CTSV C1orf115 STAMBPL1 TOP2A DUSP9 PCK1 HGD ALB PROZ KCNJ1 PVALB SPIRE1 NELL1 ADI1 ACOT2 HMGCS2 CA10 AGFG1 IDH2 ALDH6A1 PTH1R HSD11B2 CRMP1 GATD3 PDE4DIP SCN2A ALDOB AIF1 FABP1 SNCA SELENBP1 CYP2B6 PDE1A CBS CDKN3 SAMD5 TFB2M RBX1 MFSD12 LIME1 SYNJ2 PSAT1 HSPB8 ERBB4 SUCLG2 CLCNKA FYB1 GABPB2 GABRA2 ACAD8 TRPM3 EAF2 SLC7A8 GYPA SAE1 CAMK4 AFP SLC12A1 BCAT1 FMO4 MAL UBE2C RHBG COL4A3 ENG ITGA4 TAF5L CGNL1 DACH1 RGN PCCB SUSD4 PEG10 AKR1A1 ALAD MYO6 DDC CPD PLG GRAMD1B SLC27A2 NAALAD2 PDZK1 PLCG2 UPP2 NUDT4 HPGD PLXNB3 SLC19A2 KIF23 PAH RALYL NUP50 COX7A1 RHCG SLC25A33 SEMA3C PARM1 PCK2 MME RAB29 BCL2A1 TMEM52B KNG1 FOXF2 PHGDH KRT7 MYCN AQP2 NEK2 SLC26A7 HMGA1 SFRP1 ECHS1 TPD52L1 TTK GPD1L GSTM3 REN HDHD3 GJB1 HBZ PSMA7 NAP1L2 KCNJ10 NPHS2 PCDH9 KCNK10 DDT DIO1 MACROD1 ATP1A1 HOXB6 GK SLC60A1 SGK1 TBC1D25 ASS1 FBP1 F11 KCNJ15 ASPH LDLR CLIC5 G6PC1 NUP107 PAPSS2 CPT2 HPD PTGER3 PDCD4 SULT1C2 XRCC1 SPART PLK4 FUT4 OGDHL HADH RAB25 SUCNR1 UMOD AMFR FGB GLS TFAP2A CEP350 TYRP1 ABAT FKTN KL DNAJC9 DPEP1 GPD1 ACY1 ALDH4A1 SMARCA1 NCAPH AP1M2 GABARAPL1 POGZ PRKCB PDHB CENPE SCN3A CA4 FERMT1 TMEFF1 SCPEP1 ACSF2 ACP3 GAS6 MBNL2 PEG3 PTPRO HBE1 ESRRG GLYAT EGF ATP6V0A4 PRR15L PROC BTAF1 NT5DC2 HBA2 MNAT1 SLC29A2 ACSM2B SLC7A7 ZSCAN18 FAIM2 FGF9 BCKDHB MAN1C1 IL33R DKK1 CHI3L2 HBG2 GPC3 ASPA

Column: JCarcinog_2008_7_1_6_43426_sm6.xls-Sheet1-GENE
Caption: In contrast, however, there were many (17) Oncomine studies with co-expressed genes for GATA3 [**Additional File 5**]  Additional File 5
Genes (330): AOPEP JAM3 TMEM158 ERBB2 DST SERPINH1 IL32 AOC3 ST6GALNAC2 TAGLN S100P PLAGL1 GAS1 ZEB1 NT5E VEGFA TRIM22 MATN2 KRT15 MT2A SERPINB1 UGCG CCND2 KRT5 CNN1 PKP1 EPS8 ADAMTS1 HLA-DPB1 ADCY3 KRT7 SLC16A5 EGR3 CAV1 EGR2 GPM6B IFITM2 KRT17 HLA-DPA1 IL15 RBPMS EPAS1 COL6A1 PLPP3 OGN CSTA EHD1 COL4A3 JUN GABRE SCNN1A PRKG1 CX3CL1 C7 EPHA3 SEMA3C MAST4 HLF N4BP2L1 BST2 FGF2 TFAP2A SRD5A2 BCL11A PMP22 ID3 F11R ANGPT1 COL4A6 DDIT4 JADE2 CNTN1 ALOX15B ITGA2 IGF1 FOS ITGB4 TPM1 TP63 CRYM MEIS1 PDGFRA FLRT3 ZFP36L2 AHNAK2 FCGBP EPB41L3 SYNM TGFB1I1 IGF2R FZD7 KANK1 JUNB BDH2 CLDN10 GGH DSG2 CAPG MEIS2 C1R HLA-DQB1 MAP1B CTSB RCAN2 SERPINB5 KLF9 FGFR1 JCAD FGFR2 NELL2 RAB31 TRIM29 PPP1R12A EDNRA THBS1 ANXA1 SORBS2 CLEC2B LAMB3 SLC26A4 CHI3L2 GSTM5 ISL1 GSTA2 TGFBR3 ID1 SMARCD3 TRIP10 ROCK1 KRT23 AQP3 RAB25 FGL2 ATF3 DNAJB5 EGFR CDC42EP3 KCNJ15 ESR2 DUSP1 DUSP2 FASN ISLR MYOF ACAA2 KRT14 PDLIM3 CAV2 RARRES1 FAM107A CDH3 TNFAIP2 CEACAM1 GPR161 EMP3 PTGS2 IGF2 PTPN3 LMOD1 MAL DSC3 LAMA2 FGF7 LAPTM4B ACTA2 PRSS23 PLP1 ATP2B4 BHLHE40 CALD1 FGFR3 MXRA5 RBM47 MPZL2 COPZ2 GSTP1 CLU GJA1 CYP4B1 NR4A3 GPRC5B SPARCL1 BDKRB2 TSC22D1 FLNC LTBP1 CACNB2 UVRAG NSG1 TRIP6 NID1 CLDN4 PEG10 SELE HLA-B PDLIM4 ITGA1 ID2 FBN1 DEFB1 LUM DMD EPS8L1 LDLRAD4 VWF SMAD3 ELF3 SFN LCN2 CYP27A1 FILIP1L GPX2 ZNF516 MYLK WFDC2 PIGA RGS16 GSN FHL2 ROR2 MYO5A ENTPD1 TRO FAS CXCL2 MSMB C1S COL6A3 FEZ1 FXYD1 SSPN SPON1 IL6 SERPINB3 LDB3 COL16A1 MET TFF1 FABP3 TGM4 ANXA2 NDNF SERPING1 PECR ADIRF GLRB PPP1R12B TMEM47 RBMS1 CHST2 ITGB6 PLN TF PRSS8 TAGLN2 MYH11 DENND2B TNFSF10 NR4A2 PRKCB CLIP4 SCGB1A1 FOXF1 TSPAN2 MTMR11 FBLN1 RARRES2 BCL6 DPT CD47 FHL1 DPYD GABRP CES1 ZNF423 LCK DDR2 SLC14A1 KLK10 OLFML2A PLTP P3H2 NAB1 MMP7 H2AC8 MYL9 INAVA CD69 CCL4 KRT13 GABARAPL1 ANXA8L1 CFB COL17A1 SELL RHOB DUSP4 CAPN6 ZNF593 AREG SEC23A S100A2 RGN PTN PSCA HFE GATA3 CLDN1 SYNPO2 MAT2A KLF6 DUSP6 EFS TPM2 IL1B RND3 SCRG1 ALDOC TCF21 NRP2 IER3 KCNAB1 VCL MEF2C CEBPD PLIN2 SLC2A5 FLNA KCNMB1 SAA2

Column: JCarcinog_2008_7_1_6_43426_sm4.xls-Sheet1-GENE
Caption: GATA3 in Oncomine brain studies was the Disco Interacting Protein 2, homolog C (DIP2C) [**Additional File 3**]  Additional File 3
Genes (80): KRT7 AKR1C1 NF2 GABBR1 TRD KIAA1217 GATA3 ATP6V0A1 ARMC3 PROSER2 EPHA3 AKR1C2 PHYH SPAG6 KIF3C STAM CBLN1 GNAI1 RAD9A GAS1 TOP2A SFMBT2 CD44 TCF3 ZNF365 ADARB2 ATP8A1 PARD3 TRA MYO7A HACD1 SVIL PCSK5 CUL2 PKIA NOS2 PRKCZ TMOD1 PTPRD LYZL1 GALNT12 PML DIP2C RABIF CCSER2 ITIH2 MCM10 MAP3K8 PRKCD NRP1 GRB10 PIP4K2A KLF6 CDC123 KIF5B TM4SF1 OPTN HOXC6 XK SUV39H2 PTCHD3 IL33R CCND1 ANK3 SLC39A12 ZNF536 AP3B2 CKS2 CHRNA1 SV2B HLA-DQB1 KCNMA1 ITGB1 LHX2 DNAJC1 CCDC7 ZEB1 SORBS2 GABRB3 MYOF

Column: JC-07-43426.nxml--Unnamed_0
Caption: All of the previous meta-analyses were compared for common overlapping genes [**Table 1**]  Common co-expressed genes of GATA3 over different tissuesTRA@PDE4DIPMALLCKKRT7HLA-DQB1IL32IL15DPYDCHI3L2CCL4ZEB1ZAP70WARSTSC22D1TROTRIM22TRD@TRBC1TRAT1TPM2TPM1TOP2ATNFSF10TNFAIP2TMEM158TGFBR3TFAP2ATARPSVILSTAT5BSTAMSQLESPOCK2SORBS2SH2D1ASEMA3CRTN1RGNRAB25QPRTPTPRFPTPRDPTPN3PRSS23PRKCB1PRF1PKIAPIP4K2APELOPEG10PARD3NPNELL2MYCNMAST4MAP3K8MAFBMAFLTBP1LEF1LATKLRB1KLF6KCNJ15JUNITKITGA1IL7RIL2RBIL1RL1IFITM2IER3ID2HPGDHLA-DPA1HLA-BGZMKGZMBGZMAGSNGNPDA1GNLYGLSGBP1GAS1GABARAPL1FYNFYBFLT3LGFGL2FER1L3FASEPS8EPHX2EPHA3EPB41L3ENPP2ENGDUSP6DUSP4DMDDIP2CDDR2CYP2B6CYP27A1CTSWCTSBCOL4A3CLEC2BCG018CD8BCD8ACD7CD6CD5CD3GCD3ECD3DCD28CD247CD2CCR7CCND2CCND1CCL5CAPN2CAMK4BCL11BATF3ARL4CAQP3ANXA1ANK3ANGPT1AKR1C2AIF1
Genes (135): GZMK TFAP2A TSC22D1 MAFB PDE4DIP GZMB EPHX2 PRF1 ID2 FYB1 TRIM22 TGFBR3 PIP4K2A LAT HLA-DQB1 FYN CCL5 CHI3L2 IL33R PARD3 CYP2B6 CD8A PRSS23 CD8B KRT7 GNPDA1 RAB25 CD247 FAS TRD KCNJ15 LEF1 HLA-B ANXA1 FLT3LG CD3D PEG10 TOP2A HPGD TPM1 ATF3 RGN ARL4C GSN GNLY DPYD SEMA3C DIP2C LTBP1 CD3G MYOF CCR7 CD2 ANGPT1 CAPN2 CD7 GZMA CD5 AIF1 TMEM158 ZAP70 CD6 SPOCK2 PKIA CD28 PELO TNFSF10 KLRB1 DDR2 N4BP2L1 PRKCB HLA-DPA1 MAF BCL11B MAL PTPRF DMD TRO DUSP4 GAS1 IL2RB STAT5B CTSW IL15 CCND2 CCND1 DUSP6 ZEB1 SH2D1A CD3E ITK KLF6 WARS1 PTPN3 SQLE STAM JUN CAMK4 ITGA1 MAP3K8 IFITM2 GABARAPL1 LCK CCL4 EPB41L3 EPS8 TARP GLS MYCN COL4A3 EPHA3 IL32 CTSB TRA CYP27A1 CLEC2B TPM2 ENPP2 TNFAIP2 PTPRD RTN1 ANK3 TRAT1 SVIL MAST4 IL7R QPRT IER3 ENG SORBS2 GBP1 AKR1C2 AQP3 NELL2 FGL2

Column: JCarcinog_2008_7_1_6_43426_sm3.xls-Sheet1-GENE
Caption: IL18R1, IL13RA1 and IL10 show overlap with 4 of the 6 co-expressed for leukemias [**Additional File 2**]  Additional File 2
Genes (217): CXCL9 IL32 KLRB1 DPYD CD151 MYO1B CD59 WARS1 TIMP2 HLA-E MREG RAB27A IL7R CCR7 JUN CDK7 TRAT1 BMPR1A CTSB CAPN2 VNN1 TRA KLRD1 NEO1 LEF1 CTSW DLG5 CD83 GNLY INPP4B IL2RB MAD2L1 ST8SIA1 DDR2 IL3RA PLAUR CCL4 BLVRA ITK PFN2 CYP27A1 N4BP2L1 CDKN1A IL18R1 FRMD4B TSC22D1 PBXIP1 NUP153 IL15RA FPR2 CCL19 GATA3 ZFP36 CD68 AXL CCL3 CD14 ARL4C IER3 RALB CD3D EPHX1 FADS2 CYP2B6 CD2 RRAGD WWTR1 EPS8 RTN1 LTBP1 IRF1 TXNIP OAS1 CCR5 PLK2 DAPK1 LCP2 ISG15 IL1R1 PRF1 CD55 LITAF FPR1 GSTM2 GZMB FYB1 TRIM22 TAP1 EFNA1 IL15 RAB4A ATF3 OSTF1 ACTN1 SOD2 VAMP5 NEIL3 CASP4 FLT3LG TARP CD3E GSN ANPEP MAFB CXCL11 FAP DUSP4 GNPDA1 SAMD9 DAB2 DUSP6 SELPLG IL10 TNFSF10 FOSL2 CD5 ENPP2 CASP1 AKAP1 CCND1 SPTBN1 CLEC2B STAT5A ID2 MXI1 MMP2 CCND2 PLP2 BCL2 PPP1CA CD247 LAT GLS MAF IL13RA1 SAMSN1 TYROBP TNFRSF1B STAT1 LTBR CD86 PTPN13 GZMK CD58 STAT5B VIM CXCL12 CD8A GZMA CD6 SC5D HLA-B PELO LAP3 FYN TPM2 BCL11B CCL5 PDE4DIP OAS3 RGS1 LCK CD28 C1RL NQO2 GLRX ITGAM HOXB7 IL6ST CDH1 TNFRSF9 SPOCK2 ICAM1 TNFAIP3 CCR1 CRY1 CD7 ZAP70 STAT3 VDR CCL2 GZMH CTLA4 CCPG1 CISH HSPA1L LILRB4 C3AR1 CXCL10 YES1 FCGR1A CERS6 IFIT1 CD8B GBP1 CXCL13 PRKCH SH2D1A CXCR6 STAT4 IL1R2 PSMB9 TPM1 ITM2B ITGA6 FN1 ENG CD3G PTPRF SDC4 FGR CSF3R MAP3K8 HLA-A FERMT2 AHNAK NKG7

Column: JCarcinog_2008_7_1_6_43426_sm7.xls-Sheet1-Breast_Leuk
Caption: have already been reported,[4] the overlaps with these new meta-analyses are shown here in [**Additional File 6**]  Additional File 6
Genes (15): EVL MAST4 CYFIP2 NEBL PRSS23 SLC4A8 XBP1 RTN1 MAP2K4 AUTS2 TBC1D9 TGFBR3 GFRA1 IGF1R AQP3

Column: JCarcinog_2008_7_1_6_43426_sm7.xls-Sheet1-Breast_Lymph
Caption: have already been reported,[4] the overlaps with these new meta-analyses are shown here in [**Additional File 6**]  Additional File 6
Genes (17): EFNA1 CISH INPP4B CDH1 CYP2B6 BCL2 CCND1 RTN1 GLRX CD59 IL6ST GSTM2 TPM1 DLG5 EPS8 TNFSF10 DUSP4

Column: JCarcinog_2008_7_1_6_43426_sm7.xls-Sheet1-Breast_Kidney
Caption: have already been reported,[4] the overlaps with these new meta-analyses are shown here in [**Additional File 6**]  Additional File 6
Genes (25): AMFR SEMA3C SLC27A2 TFPI2 SERPINA5 SLC7A8 GJB1 ACOX2 SLC19A2 PTGER3 CYP2B6 FBP1 ALDH4A1 ENPP1 HMGCS2 ERBB4 PDCD4 SELENBP1 EPB41L4B DACH1 PRLR RAB25 PDZK1 GSTM3 FMO5

Column: JCarcinog_2008_7_1_6_43426_sm7.xls-Sheet1-Breast_Prostate
Caption: have already been reported,[4] the overlaps with these new meta-analyses are shown here in [**Additional File 6**]  Additional File 6
Genes (37): SMARCD3 ZNF516 UGCG PRSS23 C7 JADE2 BHLHE40 ADIRF COL17A1 DST HFE FCGBP GJA1 RHOB MYOF WFDC2 SCNN1A CYP4B1 FGFR3 RAB31 AQP3 TPM1 DUSP4 SEMA3C TFF1 NT5E TNFSF10 EPS8 CSTA TRIM29 GSTM5 TGFBR3 SMAD3 RAB25 MAST4 EPS8L1 PTN
